Paper: PMC9731154 (part 3 of 3)
Source: Rummagene, which extracts columns of genes from supplementary tables. Genes are given as human symbols even where the study used another organism, and not in the table's order.

Column: DataSheet_2.xlsx-Table_S7-Unnamed_5
Caption: amplified by polymerase chain reaction (PCR), using specific primers ( Supplementary Tables S1 and **S2**)  Click here for additional data file
Genes (2044): BABAM2 SLC17A5 ATG5 CLIP4 EEF1A1 ATP5MC1 ADM2 YBX3 COL8A2 SBDS ITGA11 TMPRSS3 BOC ZYX PHB1 TPGS2 ZNF764 DCLK2 KANK2 PPP1R15A FGF2 FUT4 SYVN1 DACT3 SLC2A3 SHANK3 EXOSC7 LILRB4 ITGA9 DIO1 KLF4 TCIM RRAGD SERPIND1 HEG1 IP6K3 ACSM1 PLEKHA8 CD163 TSC22D1 SEC13 SNRPE MTERF3 MMP14 SNX30 ITGA5 PLAUR RIMKLA RPS26 SLC47A1 C1GALT1C1 COX7A1 TM6SF2 CRYZ RDH11 PREX2 LTBP2 ASF1A SLC7A2 AXL ANXA6 HDDC2 CSRNP1 ZNF683 TNN TNFRSF1A OR2I1 MARCO MANF YIPF2 SELENOF MAPK14 EGF ZFP36L2 PTRH2 TMEM98 LIPA SERPINA11 TRAPPC10 FOLR2 TPST1 HEYL HLA-DQB1 PPP2R3A IFI44 TPM3 OSCAR SEC14L6 TRIP11 SCP2 CP PRKN ELOC PIP4P2 ARHGDIA GNB4 OARD1 PRMT5 ECM2 CSDC2 ACTB ADAMTS4 NPL SNRPD1 PC VWF AASS ELAPOR2 CREG1 TRO GADD45A HLA-DQA1 ZNF331 SQLE KIF26B A2M ERMAP TUBB6 PLPP4 SMPDL3A LSAMP ZSCAN18 ECI2 SPSB1 HTRA3 SEMA5B EREG EOGT BHLHE40 RCAN2 ZNF844 C1orf122 SPP1 TRIP10 GPX2 DRC12 UBAP1 CDC42SE1 CCL2 COL3A1 MANEA DESI2 PLN BMX NDUFA3 PLBD1 LGALS3 COL8A1 MAPK1 PAQR3 FNDC1 PAK1IP1 PLPP3 MYH11 MRFAP1L1 CAMSAP2 KTI12 PLOD2 PLP2 PRADC1 NCSTN LMOD1 CTSO MRPL1 EMP1 CLTC THBS2 FAT4 LCN2 TIMP3 CLEC11A WDFY1 ARHGEF26 CBLN4 ANGPTL1 PCSK9 SYNDIG1 UGCG SUMO1 CRY1 F12 LY96 TDRD6 PDLIM7 CCPG1 B4GALT1 KDSR ITGA6 ATP5PF DUSP5 PSMB7 LILRA6 SERPINA1 CYP26B1 DNAJC25 MARVELD1 CHRD CSTB DAB2 KRT8 REPS2 NELFE RAB36 FAM76A RCN1 PCYOX1 SLC44A1 PPP4R4 PRDX2 C1orf210 YWHAZ PMP22 TREM1 ODAM TMEM47 DYNLRB2 NAMPT TMED2 PCP4 PRR16 EXT2 RAB20 TMSB10 HLA-DPA1 RNF217 TIPIN YWHAQ MMAA RCC2 SERPINB9 OLFML1 P3H3 UQCRC1 MMP2 PAK6 RBP4 KBTBD6 PTMS BCAT1 ADAMTS12 GCSAML PPIA PDE12 ATP8B4 PELO CHST3 NEDD4 SMARCA2 SH3BGRL2 MAGT1 UBE2L3 POMP HLA-DMA FNDC4 LRIG1 BCAP29 CSNK1G3 TADA1 ASB7 KREMEN1 MIF4GD MGP C4BPA GNE POSTN IER3 TAF9 DBI CXCL11 HPF1 YRDC HPSE IARS1 RAMAC ZCCHC14 TPST2 LIN7A FAM234B COL6A1 DUSP4 CPXM1 FOS TNFRSF10B ADGRB2 LMNA HDC DPH3 ALDH6A1 SLC35G1 ADAM33 CD9 CLDN12 RGS16 TAFA5 KAT2B TGM2 MAOB LGALS1 HLA-DRB5 ATP6V1B2 CERCAM MATN3 NFIL3 STX11 SNAPC1 TNFRSF21 SUMO2 ATF3 PLSCR1 STX12 NHP2 HSPA12B TINAGL1 CLDND1 CD8A LRFN4 GEM H3-3B CHCHD3 PPT2 ARHGAP31 ENTPD6 EMC8 TMEM39A PSORS1C1 PPP2CB TMEM41A WDR6 UGP2 EMILIN2 BZW1 UBE2D1 SNX9 MAP4K3 CA3 GAS7 NAB2 EGR2 IMPACT KLHL12 CCL11 CBLC MICU2 YARS1 P3H1 SHOC1 LAD1 FSTL1 MXRA8 EGR1 CD200 PTTG1 HIC1 F3 SEMA3E GREM2 C6orf120 WASF3 C1QB PHLDA1 PDIA5 SPCS3 VWA5A TBC1D5 MAPK6 TMEM170B FZD1 RFX5 RERG ADM RASL12 TTBK1 APOBEC3C SMTNL2 CISD1 CRELD2 VCP ARMCX5 IL15RA LMAN2 DNAAF11 SH3PXD2A DAD1 NDUFB1 S100A4 TRIB1 CXCL17 DPEP1 PRXL2C COMT DDOST WLS HSPA8 GBP4 DNAJB9 PPP1R14D TMEM176A GXYLT2 TSPYL1 TFPI ARMC7 TRIOBP CTSK COL5A1 TPD52L1 SPART LAMP5 DCDC2 FURIN CYSTM1 PCDHB16 GOLT1A SHISA2 COLEC12 MIGA1 TUB FRMD6 EMILIN1 SPRED1 DPYD PGR CDH11 HTR2A CCL20 SEC61B COL4A2 PODNL1 PHOSPHO2 FAM171A1 TXNRD1 MMP9 GGT5 ARRDC3 OCSTAMP C11orf96 YIPF3 DNTTIP1 TP53I11 PACSIN2 P4HB MBNL2 SUCNR1 SEMA3C TNFAIP6 PDLIM5 RCBTB1 DCN LOX UGDH ATP6V1E1 MYL11 AMHR2 GLT8D2 TRPT1 C1QTNF7 SDE2 PCCB CCNJL ALOX5AP JUND REXO5 SLC39A8 DHRS7 KCNE4 SOCS2 APOL1 SVEP1 ZCCHC24 DPT TMEM14A BAG3 S100A11 PGM1 FAM3C ZNF839 TAF12 SERF2 CFAP57 NPNT STEAP1 AMD1 PTGFRN ANXA2 PARVA CISH YIPF1 ADA2 NDUFS6 CDKN2B COL1A1 SEMA5A RND3 S100A16 SSBP4 MLLT11 ETF1 C15orf61 MGAT1 ZNF25 CALM2 MFAP5 APEX1 PGC PHPT1 UCHL1 TPSAB1 VWA8 NAXE GLO1 CFH RABEP1 SFT2D1 BCKDHB CYS1 CIT UBE2J1 CYP2D6 PLAGL1 GNPDA1 C2orf76 EVA1A ATP10D CANX ANO1 SLC27A2 COL12A1 LIPG FGF7 COL6A2 ARFGAP3 CHSY1 TBCA EMC7 STAC THY1 MRPS27 C1S PSMD14 RGS3 HCFC2 SPATA13 CXCL14 TBX4 SSPN DCAF1 MTSS1 C4A COX7C CYCS FERMT2 SPPL2A JAKMIP1 G3BP1 CACNB1 FRZB GLCE MB21D2 RASSF3 SNX1 PNPO DHCR24 IL18BP WNT10B MKS1 ALPP ATP11B CDKN2A EPB41L2 TMEM258 TXN B3GNT5 ATP6V0D2 SIGLEC12 KRT15 PIAS3 ZNF471 IL6 MT2A C1orf198 XBP1 NPC2 CNN3 NBL1 HDGF STRA6 ATP6V0B LRRC42 GBP1 MYORG UBXN10 C14orf132 TNFSF14 TYROBP GPAM TGFB3 TMEM128 NUDT15 GZMA CFAP65 DIO3 CLINT1 SH3RF3 OMD VANGL1 PEA15 ATF6 NCS1 PHF2 SRPX ETS2 TM9SF2 GALC NOL7 LRP2 GMPPA MUC13 HMGN1 FN1 TBX18 KIT VSIG4 MRPL35 BTBD9 FPR3 FILIP1L LAMB1 AZIN2 ANKHD1-EIF4EBP3 GLI1 FXN MYH9 PLA2G5 ACTL6A CFAP96 AZGP1 WNT2 IL1R1 SPIN1 MEIS3 SELENOS CXCL1 MICALL1 KRCC1 ANXA7 COX10 RCHY1 CDK2AP2 DDIT3 SEMA6D B3GNT8 MGST2 DCPH1 NOTCH3 TMEM14B ALPL CPA3 ARMC9 NFYA TARS3 ITGB5 ADH5 CRKL FASTKD3 MGST1 SPATA6L TXNDC15 COL10A1 FGL1 LTBP1 MSRB3 BCL2L13 CCN3 EPHA3 PSKH1 HGF MAGEL2 POLH CILP MLEC TMEM164 LONRF2 CCDC8 PDZK1IP1 TUBA4A COL14A1 ID2 ERG28 COL5A2 PEBP4 IER2 MMP19 CAVIN3 IKBIP TACC1 OAF CXCL3 CD69 CHIC2 CALM3 PTPN1 MYL12A IFITM3 MPHOSPH6 ADAMTS8 LGMN TUBA1A DIO2 ADD3 ZBTB22 CCL4 ZMPSTE24 NRG4 BTBD1 NDUFS2 MXRA5 SLC12A8 SNAI2 HS2ST1 TRIM35 PEX11B LMO4 COA7 SLC46A3 PRKAA2 PGAM1 ACY3 PDGFB NME6 S100A9 ELN HEATR5A EFS DNAJC19 MLXIPL SHOC2 RNF128 LGR5 CCL5 PLA2G3 BCL9 RWDD4 TMEM100 IRS1 TGFBR1 CPVL CD164 PJA2 NUTF2 ZNF469 PCDH7 IFITM2 ST3GAL1 TLE5 PAM DHRS4 CHST15 ARTN PPP1R14A DYNLT1 SSR1 CYP39A1 HLA-DRB1 FAM174A PLEKHG3 LSM10 HLA-DPB1 CD99 CTNNB1 CHCHD10 CISD2 UNC5CL DCAF4L1 POLR3D BRMS1L TDO2 CRTAC1 MFAP3L ZNF322 SLC6A1 TMEM200A PRRX2 MTLN IRAK2 BNIP5 GAPDH CABLES1 MITF MOB1B EEIG2 PLXDC2 FOLR1 PLBD2 NDUFC1 FUNDC1 STARD4 MEGF11 NPC1 PPP2R2A EDIL3 TMED7 ROR2 PCDH19 RAB1A PTGS1 SFRP2 SCGB3A2 SCG2 FBLN1 NPTN ACTN2 SPINT1 RYR3 ABL1 SUB1 OAS3 ALKAL2 NKD2 MB CYP21A2 LDLR DUSP2 SYT4 KRT10 HMGN3 FSCN1 SSR3 SOCS5 GAR1 SSTR1 RNASE2 GATA6 DEPP1 STAT1 SAXO2 ARID5A SIX4 CDK2AP1 EIF4A3 SF3A1 IBSP STEAP2 RUSC2 TAGLN KLRC1 WWTR1 NCOA7 HLA-A RNPEP NDUFS5 PAMR1 ST13 ECM1 LILRB5 ALDH1A3 EIF4ENIF1 AQP3 MARS2 SLC20A1 NR4A3 PDZD8 TMEM59 NCOA4 LRRC15 TRAM1 XCL2 ZNF649 BACH1 JADE3 GRK3 INPP5J HNRNPC TMEM87A NR4A1 ERICH5 PEAK1 ATP5PB COPB1 ITGAE SFTA2 GCH1 SH3PXD2B RNF122 DNAJC8 PIM3 UACA HOXA2 SCARA3 INAVA SPRED2 PPP1CA GATM GALE ENC1 CHP2 TTC22 HEXB LRRC17 MS4A6A CEBPD NEK3 DHCR7 DSG2 GNS CLU ABHD2 RFX8 SRP14 REXO2 RBFOX2 NUPR1 FOSL2 MAT1A MEGF9 TNS4 ALDH3B2 SGPL1 PTGS2 NPR3 LATS2 CST1 GALNT3 LAPTM4A CPE MCL1 LOXL1 FBXL16 BHMT2 COL16A1 COG8 AVEN LIMA1 TMEM54 HSD17B4 OAT SFRP4 CLYBL CSTA MYO1E ANOS1 INHBB NEURL4 IDH2 RAB7B H4C9 C7 MSANTD4 RORC PIGR ERAP1 PILRA CILP2 RPF2 NDUFB3 SOX9 RYBP PLA2G7 HSD11B1 TSPYL4 SMOC2 RPL21 PDLIM3 CIAO2A GTPBP1 PRMT3 KLF6 LGALS4 CHRDL1 COL18A1 DLL1 FRK ADAMTS16 LAMTOR5 GNG5 TAGLN2 NPR1 GPX3 TCP1 EVC GASK1A OSM CMAS CHMP2B SRPK1 CDKN2C FKBP14 TCEAL9 BNC2 S100A14 CCDC167 F13A1 TEAD3 SEC61G F2RL1 HSPB7 BGN PPP3CC ADRA2A VARS1 UNC5B SLC9A1 PAIP1 BORCS7 VASN LMAN1 LHFPL6 METRNL NR4A2 SESN1 FBN1 ISLR PFDN1 PI4KA TNS1 FYCO1 ARMC1 DNAJB14 HEBP1 MYOCD PHACTR2 IDI1 ARF5 ATP5MC3 COL1A2 CYFIP1 IWS1 MTMR6 DNAJC6 NOSTRIN SERPING1 ACTG2 SLC22A15 PLPBP MRC1 NAIF1 AK2 PANK3 STING1 PRELP DMBT1 PRDM1 SLC26A2 RASL11A CCN4 RAB28 CDCA2 RIIAD1 PLXNC1 AK6 GLRB JCAD TMT1B MISP CFTR PDIA2 COQ10B SELENOM C1QBP ACP3 VSIG2 CNRIP1 SLC39A14 C3 CD2AP CYP7B1 ADAMTS2 COX7A2 SYNPO JUNB PCOLCE PLAC9 FBLN2 BET1 ARHGAP22 RANBP9 DLAT WFDC10B PFN2 ASPN FERRY3 ZEB1 XAGE1B SH3BP4 PALLD HAS1 SLC37A2 IQGAP1 TMEM140 C1orf53 FABP5 TNFSF10 KYAT3 ZFAND6 RAB31 GREB1 CDC6 GABARAPL1 C3orf38 PHYHD1 CD74 GALNT11 NECTIN4 IFI27L2 ITGAM CTSL RUNX2 C2 EIF3M TBXAS1 EYA3 BTBD10 LXN THBS1 TPSB2 PIK3C2A H3-3A GGCX S100A10 PEF1 ABHD3 GTF3C6 SDCBP ANXA1 ITGA8 FGG ABHD4 MSR1 VIL1 PLAA AMBRA1 SFN FKBP4 PDGFRA JUN REN GNG12 PISD ZNF239 COMMD8 FBXW11 PAPLN CHMP4C HSP90AB1 RUNX1 IRF1 LAPTM4B NOP10 CENPW CEP170 HSPH1 CCL17 GSTA1 FAM229B UTP3 NACC1 CTNNA1 ARHGEF38 TMEM119 GPN3 HNRNPH2 TADA2B CASP10 PTN INSIG1 LUM DZIP1 RAB11A U2AF2 SERPINF2 RECK LSS MAP2K1 TRABD2B CDCA7 TXN2 LY6G5C COG3 RPUSD2 SARDH FHL1 SDK2 ACSS3 CAV2 EPSTI1 PRDM8 TMTC4 XAGE1A KLHL9 SGK1 TOR2A SSBP3 FGA PTGR1 MYRF SEH1L PDE6D LACTB2 SGCB VASH1 HSP90B1 SLC6A20 CCT4 CXCL8 SREBF2 METAP2 ELOVL5 PABIR1 NAXD LIF ALDH1B1 ADAM12 DCTN6 SHC1 GYG1 CDC42EP1 C12orf75 HSPA13 LAMC1 MIB1 PSMC2 TFF1 RNF180 MPV17 TMEM176B TIMP2 SPARC NCK2 PDIA3 DES FIBIN DDC CXCL12 SH3D19 GTF2A1 NES RBM15B FNDC5 APLN PGCKA1 TWIST2 MAFF LAMB3 STYK1 PDE3A DUOX1 FBLN5 COL22A1 STUM RSPO3 CAPRIN1 HSPE1 SQOR PKM CC2D1B CALU TPMT LDAH NEU1 TES TRAM2 MOXD1 MRPL15 CPQ APLNR MS4A2 IGFBP5 SLC22A23 UROD LAMP3 CAPG RBIS CALD1 EIF3G POLR2K KPNA2 GREM1 VIM LRP11 SSC5D GRAMD4 TSPAN2 STXBP3 GPNMB PRRX1 SLC6A14 NBPF26 WDR77 SLC51B TMEM45A MRPL40 ABHD13 GPR27 GORASP2 LAP3 HSPA1B SLC30A4 KCNJ8 CNTN3 KLHL2 BHLHE22 TUBB MFAP2 UBXN8 FMOD SLC35D4 EMP3 ATP6V1H MN1 DIXDC1 TGFBR2 CLDN2 UBE2U NRBF2 ENTREP2 ATG3 MIDEAS MMP11 KCNRG CCDC3 PDE4B ZFP36 PHLDA2 SRFBP1 TSKU SNAI1 TFF3 CYGB COMP NOG AZIN1 IL18RAP MCFD2 PCNP SLC16A2 GDF15 SH3GLB1 LOXL2 RPN1 SPON1 PNRC1 GPR84 SPRYD7 CCN1 ADH1B TMEM43 SLC28A3 NSDHL PLSCR4 FAM8A1 CCDC80 GINM1 SCMH1 GBP2 WARS1 HABP2 FMNL2 SPOCK1 SDHD GMPS KCNK1 ZNF407 OSMR PLIN2 IDO1 CIBAR1 ZNF214 SIAH2 HAS2 TSPO NOTCH1 MMP3 ZNF391 CCL22 RNGTT C2CD4A HMGN2 MYL12B ANLN RIPK1 OLR1 FBXL7 PDIA4 WWC1 LRRC2 GFPT2 TBC1D2 GAP43 RFLNA PTGIS RCN3 P2RY1 COXFA4 RIT1 DDAH1 SUCLA2 PSMB2 RAP1GAP PCMT1 ALG12 ALAS1 POR RGS4 SRPRB HDHD5 ATOX1 PPP1R11 EBNA1BP2 BMP1 SNRPG PDZRN3 INHBA ATP2B4 IL32 DST ARFGAP2 GCNT3 MRAS DYRK2 HOMER2 VAPA MRPS22 HMGCR B2M ZNF436 HOOK1 SMIM29 CITED2 DBN1 RABL3 PCP4L1 FBXO17 ANTXR2 EBPL EGFL6 C1QA AVPR1A SMIM13 TESC MAN1A1 ARSB FTH1 HAT1 ZAN FUT3 SAMD5 MICAL2 PLGRKT ENOPH1 FAR2 SEC24D RSU1 SUSD5 LZTS1 AMBP BMP8A RGMB CALR FCGR2A RNF138 IFRD2 PDHX IRAG1 SMIM3 SPATA2L MRPL47 H2BC12 FGGY G0S2 FAM20C LSM2 RAI2 SULF1 SLC11A2 COL6A3 SNTB1 METTL1 KDM7A KIRREL1 CAPNS1 CXCL2 MFAP4 SEMA4B CTSC ELAVL1 CLEC2B IFI16 ABHD17C HMGCL ITGA2 CHST1 GJA5 EIF4H ALPK3 TEX261 PALM FABP6 LSM6 LAMA2 CD14 ZNF888 SERBP1 MORF4L1 DOK5 FAH ARMCX1 ESD SLC13A2 SERPINF1 SLC4A3 OGN STAT3 HS3ST3A1 SCOC ANK2 PTPRG IMMP2L PLVAP ISM1 PTP4A3 ARF4 CPPED1 OTULINL ANGPTL2 FKBP7 YIPF5 FBXL5 TMEM97 WASF1 B4GALT7 HMOX1 SVBP DNAJB11 PLEKHA6 VENTX SF3B4 GPR153 SPACA3 SCFD2 PTGER4 ZNF415 GAS1 EPAS1 RAPGEF6 MYL9 CCL4L2 EHD4 TLNRD1 CLDN11 AEBP1 NF2 MDH1 C5 MEX3C YBX1 ANKRD37 TEC NAGA PRDX1 PML TMEM132B FGF1 CST2 PKD2 LRCH1 CDC27 MRPL39 TRIM2 NMBR TMED10 NID1 RARRES2 BCL2L11 SNX33 SYCE3 ANO6 RAD9A MFGE8 TREM2 RHOB EFNA5 VCAM1 ICMT ZNF365 CFAP97 ABCA3 PGD AMY1A C1R CPNE7 SLC12A2 GAS6 CD86 JCHAIN ZRANB3 KRT23 MINDY2 NRROS TPM4 UCHL3 ZNF254 GAB1 MRPL20 SNRPF DKK3 FCRL6 MT1M PHC2 CFI MYH10 ACSL1 SLC34A2 NDN CCN2 NT5DC1 TLN2 FXYD6 LENG8 F2R CD163L1 PRDX5 CEP72 NDUFA6 NTN4 ACTN1 MEA1 EMC4 ZEB2 HLA-C COL15A1 CDKN1A MFSD2A CRISPLD2 TBC1D32 CDHR4 CTSE ATP6V0E1 TNFAIP2 FBXO31 ITIH2 ADGRG6 PHF10 HEPH RNF2 B4GALT5 TSN BBLN CHST14 DUSP23 LDHA DGCR6L CCL18 MGAT4A GPATCH4 GOLPH3 CD93 MEDAG MED28 GOT1 C2orf72 ARL8B ESPNL RIC8A DTWD2 CKB CPXM2 ACP5 PEX2 CEBPB ZNF595 CSRP1 MYDGF EEF2KMT HIF1A COL4A1 CKAP5 WWP1 OSTM1 GNAQ HSPB6 AOC3 HLA-B OSTC C4B ITM2B EHBP1 EDEM1 BCL2L2 GJB2 HBEGF CREB3L1 DNAJC3 DSE PLAU ANXA5 SLC4A2 MYLK PNP TBC1D12 CTHRC1 PCDH18 MRPL2 NANOS1 BAP1 MAMDC2 PDE4D ARL5B GPC6 TMEM53 LPCAT2 FREM2 RNF185 NDFIP1 SGK2 VCL SLCO2A1 ALG5 PSMB3 HILPDA FBXO27 EIF5A SOD1 SOCS3 FCER1G CCNH SPHK1 MIPOL1 BDH2 CHP1 CHI3L2 CCR5 GNAI3 ACTA2 HID1 CMPK1 NDUFAF1 THOC3 SMAD7 EIF3F SLC15A3 SLIRP FAM185A CTSB MID1 PIM1 IAH1 SCTR BEX3 CCDC169 SNX3 PDGFRL FNDC3A SLC39A6 BCL3 RPL30 LTF PRICKLE1 SH3BGRL3 FH VAT1 RARRES1 ATP5MK ARHGAP18 RDH10 DNAJC12 TPM1 S100A13 PGM2 SLIT2 TIPARP SCN7A HTRA1 DMRTA1 CAVIN1 FOXA3 SERINC1 ALDH1A1 MT1X MYCBP CLEC3A WWOX RWDD1 PCSK1N MCC ACSL4 ARF3 MYADM IGFBP4 PLA2G1B RNF11 SHISAL1 TMEM158 OST4 SLC1A4 ZNF165 TBX5 NUS1 TMEM144 NKIRAS2 NECAP2 PRKG1 IVD PSENEN CREB3L2 BPNT1 BPGM TIMM17A UAP1 OR52E6 OR13A1 CLTA FZD7 ELOA KCNK15 LRRC58 SGPP2 PFDN2 HK2 SLC30A1 VPS37A RFX7 KLF9 TMEM70 SCAF8 ATOSB JAM2 DYNC1LI1 CXCL9 CDC50A PER2 PPIL4 GCKR FZD2 EPHA4 APOC1 IL2RB APOD ABI3BP RTCA BLOC1S5 SCD CD109 POLE4 SPARCL1 QPRT SUCLG2 NDC1 LAMTOR3 ODC1 SH3GL3 UBE2QL1 MTRR MYO1D LRGUK LRRC59 SPTY2D1 PECAM1 LRRC32 MRPL33 ACAT1 FBXO32 COX6B1 ZNF706 DOCK9 SDF2L1 FHL2 TMEM165 C2CD4B SP5 RGCC SPECC1L HLA-DRA DOCK1 FAT1 ID4 SYNCRIP AP3S1 FCGR3A GULP1 ANKH GGT6 MSMO1 TMEM87B NHSL3 SGCD TM4SF4 SDC3 DPYSL3 C14orf119 CAV1 BRPF3 TMA7 GALNT1 ADAMTS15 SHISA6 EGR3 COXFA4L3 ZFAND1 C1QTNF3 TNS3 MAP1B BAG2 C6orf52 CDC23 CHPT1 CXCL10 MAP1A SORD RASGRF1 LAMA4 ROR1 CTSA RAB27A COPS8 KLHDC3 IL33 TYMP SLC35F6 LPL KCNK17 GTF2F2 ZNF521 HPGDS TPM2 FNDC3B FBXL4 ARSI PHLDB2 GADD45B SLC9B2 GOLT1B WDR19 CXCL5 TNFAIP3 KLHDC8A AP3B1 COL5A3 CNN2 TCF12 HMCN1 IGFBP7 PIEZO2 PLEKHB2 GNB3 DERL1 IFI27 FJX1 RHOBTB2 GPR137B GPX8 TIGD6 FOSB GBP3 NNMT BBS4 ETFA MORN2 GFRA3 MMP13 C1QC MAFB IGFBP3 COMMD9 C5orf22 ZNF486 MED30 FAM180A CLMP SLC45A3 STAM P2RX1 RGS1 PRKCI GJA1 CLTRN RPF1 DDR2 BACE2 UBE2W LYSMD2 PRR5L WFS1 CRYAB ANP32E JOSD1 GSN PCDHB10 MAPK4 ANTXR1 ABHD14A OR6K2 HSPA9 PFN1 CREB3L4 ZNF503 CLIC4 RNF152 HMOX2 GM2A GLI2 JAK2 HLF LRP1 GATA2 LAG3 RNF14 KIAA1586 JAM3 LRRC41 HECTD3 FAIM2 CMTM8 ATP8A2 SNRNP40 HNRNPAB NDFIP2 MTCH2 SLFN11 EDN2 TRIP13 RPP25 CHI3L1 PDGFRB SERPINE1 CYP1B1 NUAK1 IFITM1 BHLHE41 BCL7B NCF2 UTP15 JAZF1 OLFML2B POMGNT2 KDELR3 SPG21 VCAN TUBB4B CD248 COMMD10 MYO1B UQCRFS1 DUSP14 ERP44 DUSP1 RPAP1

Column: DataSheet_2.xlsx-Table_S8-Supplementary_Table_S8_Differentially_expressed_genes_between_ex19del_positive_tumor_pre-and_post-treatment_tumor_and_negative_one
Caption: amplified by polymerase chain reaction (PCR), using specific primers ( Supplementary Tables S1 and **S2**)  Click here for additional data file
Genes (709): CCN2 MLST8 TTPA TANGO6 DKK3 PIBF1 LGI2 ORC1 SDC3 TRNT1 PI15 SEC22C RNF150 NAA50 PLXDC2 OCRL PLGRKT SLC46A3 CLDN11 TMEM269 DIRAS3 MRAS EPHA3 SLC9B2 PHYHD1 AZIN2 GMDS MYLK MRPS30 NSMCE2 ETFB LHFPL6 TNN BUB1B FOXC1 MCC RCN1 GJA4 LRRC42 RUNX2 MEP1A C7 GPX8 PCOLCE SERPINB8 SLC30A7 PODN BTBD1 CIP2A ANGPTL2 OTUD6B DUSP1 ZNF415 RNF152 DISP1 PDGFRB RGS16 STAM ACP5 SERPINE1 OR2G6 EGR1 FBXO31 ECM1 CCAR2 PLPPR1 GAREM1 P4HB GATA6 SH3PXD2A HSPBP1 LRTM1 ETF1 TMEM128 TPM4 CCDC167 ISLR CLEC3A CXCR6 ZFP30 SUPV3L1 HIC1 TPD52L1 GNE MRPS27 IL1R2 MCM4 CWC27 TDRP TLR4 FBLN1 FNDC1 USP35 SLF1 BTD PLCXD3 VTA1 MAP1B SYNDIG1 RPP25 TTLL4 MXRA5 PPP2R1B DGKQ MAFB ING3 ADAMTSL3 ACKR1 ZSCAN18 RBIS BTBD19 ADAMTS2 KCNH6 THOC1 ZNF710 PDLIM4 IGFBP3 EXT1 MGP NUDCD1 FAM89A CHRD CSRP1 SPTLC3 ABR POP1 FLVCR1 RNF151 UMAD1 MEDAG COL6A2 SETD1A TAMALIN GLI1 LAMA4 ANP32E OCSTAMP CHSY3 MYH11 SH3YL1 MAPK14 RSU1 NSMAF LDLRAD4 PHF10 KLHL13 GATM ZNF239 SHC1 MYO1E NAXE LRFN4 FOXO3 CYFIP1 PLP2 ADRA2A SMIM10 TIMP3 FAM227B TSPAN2 SCARA3 EPOP TUBB6 PLAU SYNM IL22RA1 ATP7B SSPN ST3GAL4 AKAP19 SACK1D FRG1 KIF15 GJA1 RNF180 SCGB3A2 RPS6KC1 COL10A1 RNF2 LAMP5 TOGARAM1 DPT PDLIM3 IL1R1 YIPF1 MSC HAPLN1 OR13A1 SUSD5 TBX4 KCNK1 SPON1 FNDC5 PARD6A TBC1D32 SALL1 MORF4L1 HGF CA13 RLIM SELENOF SH3TC1 LRRC75A GADL1 CASZ1 SLC44A3 PPM1D ERLIN2 ENPP2 STON1 JAZF1 ZNF544 PCDH7 MEIS3 GLIPR1L2 SPAG16 FAM171A1 KCTD15 SHISA2 CPVL RNASE2 MSANTD4 FSTL1 CCL21 STEAP1 UGDH RAB1B UNC5B H3-3A CENPQ KCNMB4 GEMIN4 NCF2 EGR3 AEBP1 KRABD4 COL7A1 COL8A2 NDC1 MSRB3 PHLDA2 KCNH2 MMP19 TIAM2 ZNF140 POLR1A ZNF630 PIWIL4 ZNF649 GPAM FOS PLA2G5 SLC2A9 SULF2 TRIP13 PPP2CB MAP3K14 HTRA1 PDZRN3 GOLM1 AP4E1 TRAF4 PSMD14 CNGB3 ALX4 EEF1AKMT1 SCAMP5 RARRES1 ERI2 S1PR3 AKAP6 C1S TCF12 PDGFRL SPDL1 ANTXR2 CNTN3 ARHGAP1 IRAG1 LAMA1 TTLL6 SOX7 TDRD6 METTL1 TSC22D1 EAF1 SFRP4 ZFP69 ANK2 CAMSAP2 LTBP1 RSPO3 CLASP2 TM9SF2 VCAN FAM171B ZNF550 GNL1 CDON GNAQ PLS3 MIF4GD ROBO2 DHCR24 TMEM167B TOE1 MFAP2 SCRN3 CFAP44 CCDC28B OLFML2B DCN PIEZO2 LILRA6 LMOD1 ZNF521 TPSB2 CSDC2 NKD1 PPP1R26 SCO1 COLEC12 SPSB1 TXNDC9 TBXAS1 ZNF365 LIMA1 KCTD12 ZNF667 MMP11 DACT1 CDHR4 LOXL1 ALKBH4 ANTXR1 LHFPL3 SYNJ1 RAPGEF4 PCDHB2 SPDEF C5orf22 FN1 ANKRD33 MAP1A C11orf96 ACAN SLC26A1 TEKTIP1 C16orf86 NECTIN3 PAIP1 IL17RE C17orf100 ARHGEF15 KLHL24 EID2B UBE2E1 SEMA6D OR8D1 CTSK TUBB PRR16 SARDH SIAH2 SEMA3E TMEM161B AHDC1 COL12A1 FHDC1 CMKLR1 FCGR2A ID4 CACFD1 ACSL4 BLTP3A NPNT ADAMTS7 LAMB1 IGFBP7 FBN1 DCLRE1B PPIL6 PRRX1 NIPSNAP3A POSTN PDE5A SUCO IBSP CDH11 LIMS1 RPRD1B MROH6 CALD1 SRPX CPE CDKN2C COA6 SNUPN SLAIN1 SLC4A1AP WLS FRMD6 ASB2 FHL1 SFRP2 SART3 FBXO48 HTRA3 HNRNPAB MMP2 MAGEL2 DNAJC6 MSANTD1 IL33R A2M EBPL CRIPTO LOXL2 ALG5 ADH6 H3-5 JMY CLYBL TUBB2A ZBTB47 MYO5A SEC16B VNN1 BDKRB1 NEK3 SCUBE3 SEMA3C ZNF565 ATP8B4 EARS2 FERMT2 MMP13 HSF2 NPHP3 NBL1 EOGT ARL11 TMEM176B SLC1A1 LIN7B MTLN RANBP6 ALG6 CC2D1B TIMM8A AP1AR P2RX1 BGN SLC43A1 GABARAPL1 RBFOX2 MRPS7 CPA3 KIF3C DNAAF11 RBM4 ZEB2 NMBR TECR EDIL3 GALNT1 GEMIN2 PRR5 HAS2 SCAMP2 TMEM184B PHACTR2 ZNF202 TPM2 RYBP PGAP4 ARMCX1 MRPL1 FKBP15 CYP27B1 CPPED1 DPY19L4 TLN2 WDR6 SULF1 FER1L5 F3 FIBIN PRRG1 CRY1 ATP5PB PALM WIF1 RASL12 CCDC3 MMP1 ASB1 FBXL6 SMARCA2 RBMS3 SCG2 SGO1 CCDC80 INHBB ACTA2 PPIL4 TERF1 SCN7A PMPCB CDADC1 HAS1 PLBD2 SLC17A3 ZBTB14 SLIT2 KLF4 GMCL1 SCCPDH RTCA BAG2 OLFM2 COL6A1 SPATA6L OGN MMP9 AKAP12 WASF1 PRKAA2 ATF3 CHCHD4 TRAPPC13 ANAPC10 KIAA1755 CSRNP3 TGFB3 MEGF11 B4GALNT1 MFAP4 MCFD2 COL5A3 ALDH1A1 AGPAT4 NAB1 MYO1B TNC LDAH SERPINF1 FXYD3 VASH1 FANCI TUBAL3 TMTC4 ACTN1 PEX19 TPSAB1 TMCC1 PPBP ANGPT2 GNB4 LAMC1 CCN4 SHOX2 MMP3 CMAS RBM45 KLHDC8A COL14A1 FAM234B AFF3 LTBP4 CPQ JOSD1 POU2AF3 ANGEL1 XKR4 UBR3 SPHK1 SFT2D1 PRKCI CA12 RHOB FOSB PTGFRN NOG BLTP3B KLF9 PRADC1 HEG1 H2BC12 PHLDA1 NPR1 ARMCX6 TRAM1L1 SRRM4 ESCO1 STRA6 LRRC17 PCDHB16 ADIPOR2 RNF11 COX6B2 CCDC8 RCBTB1 TSTD2 GFPT2 ALDH1B1 TEAD2 AXIN2 TDO2 F13A1 LRRC31 ZNF583 INAFM2 DES TP53INP2 SERPINI1 ADAM33 EMILIN1 TMEM119 ADAM12 ASPN SOCS3 KIF23 SLC12A8 CYGB CD109 GRIA1 SUPT7L SLC47A1 SYNPO THBD PIGK RTN1 RAB40B GSTM4 LRGUK TPGS2 PTGS2 COL6A3 CXCL12 CYP1B1 LTBP2 PERP PFN2 RAB11FIP5 MPZL1 SLFN12L OAT CILP UBE2QL1 CMKLR2 MXRA8 VPS37A SLC13A2 HCAR1 PHLDB2 INVS PRELP SPINK1 EPB41L2 TMEM87B ATXN1L ECI2 DAB2 GJB2 FBXL16 VWA8 CDC42BPA HILPDA AFF2 GEM PAPLN PPP1R12B ZNF507 IPO13 AGXT2 VPS72 IDH3A TNS4 TENM3 HS6ST1 ITGAV NRG4 RNF139 NAB2 KIAA1549L DENND11 FAM149B1 SLC28A2 LPIN2 TUBA4A THBS2 CKB DHX35 SNED1 PALLD B3GALNT2 FBLIM1 ZEB1 MICAL2 SPOCK1 RHOBTB1 CSMD2 LANCL1 ZBED4 ERLN RB1 ACTG2 DPYSL3

Column: DataSheet_2.xlsx-Table_S8-Unnamed_5
Caption: amplified by polymerase chain reaction (PCR), using specific primers ( Supplementary Tables S1 and **S2**)  Click here for additional data file
Genes (598): P2RX5 DMRT2 CYP3A7 GON4L GP2 RGPD4 CHST5 PIAS1 ANKRD30A APOL3 EPN2 HMGCS2 BIN2 UNK RAB41 ARL14 TICAM1 ERVV-2 POU3F3 KCNA3 TRADD ZP3 GPRIN1 SAXO5 FAM133A UGT1A1 ST7L CHRNA10 GABRG3 OCM CR2 HNF4A RBL1 GFY ADAMTS13 ACTN3 OR2AG1 TTC14 ADARB2 ESRRG NRG3 THAP8 PEX39 ERICH1 BATF3 TRAF3IP3 CDRT4 RAB3C KCNB1 SEC14L2 NKAIN3 H2AC11 KSR1 FCGR3B SLC35F1 PDE1B SERPINB2 ABCA7 EMILIN3 PCDH1 AMIGO2 RBM34 PIDD1 TRIM45 IGSF5 PRKCD CXCL11 MYOM2 CRACR2B MOGAT2 CCDC175 TMEM52 CFAP20DC PRPF3 ZNF732 TBCE FAM86B1 TM4SF20 GPRIN2 OR2I1 PABPC4L MTUS2 SLC30A2 ENO2 CNTNAP3B KIAA0319 SPATA18 MOV10L1 MCPH1 ADGRG3 C4BPB HAVCR1 CHST9 CNR1 S100G OR5W2 ZNF814 MRM1 CCL3L1 GPR35 PUM3 ECT2L KCNE5 ZNF107 OR1L8 SLC39A2 KCNJ14 KIAA1958 EBF4 UBXN7 NOX5 PHKA2 VSIG1 NAPB VPS33A SLC26A5 VTI1A RAB38 KCNS1 RHOXF2B KRT5 SPATA12 USP30 MPP3 CARD10 CATSPER4 GBP1 SYNDIG1L PRR11 RABEP2 SLC35C1 CHRM3 NUDT11 BCAS4 SLC14A1 ARMS2 SLC25A52 NUBPL MMP24 SDCBP2 VPS37D PTCD1 APOBEC3G CCDC60 ZNF296 NLRC5 GABBR2 SPACA3 CHRNA1 SACS IDO2 DHRS3 ZNF613 CUL3 WFDC1 SHC2 ZNF2 SLC22A11 SLC8A3 ARHGEF33 TSSK4 NRAP NBPF3 TMEM225 NELFA POU5F2 SMG9 FNDC11 H2AC25 IL24 SLC25A37 PCBD2 ANGPTL4 ERVFRD-1 ERN2 CHST11 PKHD1L1 ZNF808 CMYA5 SUMF2 ADGRA1 ZNF534 PRODH2 KBTBD11 SLC35G4 CTXND2 USP6 SOAT2 C4orf50 ZNF232 RORB MINDY1 HEXD FASTKD4 EPHA10 NUDT3 SLC5A9 WDR18 ID1 CHRNA7 SIM1 PDE1C SERF1A PRDM16 NATD1 GYPE DYRK4 USP2 GDPD4 MS4A18 L3HYPDH ATF5 PAAF1 AMH TSLIG3C PADI4 FOXG1 DUXB KLF18 DIPK2A CCDC27 MYH3 TG PAK5 DCP1B PCBP3 NTMT1 COX4I2 CLXN SCN4A IL1RAPL1 KPTN CCNF AANAT TFEC SLC9B1 COL9A1 ZBTB17 EFHB CXCL9 FBXO47 PAPOLG FAM162B TMIGD1 BAZ2A PCDHA9 CDKL5 RUNDC3A PAX7 CYP2E1 A1BG CD48 PCDHA5 BID SIRAL2 RELCH NXNL2 FABP2 IGFBP2 BRAT1 CIMIP6 KRT26 LYZL4 CTSV ARHGEF18 ZNF688 DNAJC14 NT5C1B DCUN1D5 MUC17 CBY2 NR1H4 APLF ZSCAN1 CDH16 STRIT1 VIPR1 H2AJ SAP30BP CD6 JMJD4 ELMOD1 CAND2 ANKRD36C RAVER1 OR2L5 ST8SIA5 NPPC PHGDH ZBTB32 FCRL5 OIP5 MAGEB18 CA10 SNTG1 C2orf92 CDYL2 DLL3 ZNF813 LRP4 CACNA1H SPN C1GALT1 ARRDC5 POLR2J2 TMEM145 FOLH1 DDX49 ZFP62 ANTXRL ACYP1 NDRG1 LRRC3B GAMT UPK3A PCDHGA5 TEX26 MT1A TNNC2 KRTAP5-4 ICAM5 CASQ1 APOL2 ZC3H12C ZGLP1 CLRN1 SLC25A12 PPME1 GAS2 PIP5KL1 PROX2 SAMD15 DYNLT2 TRERF1 LURAP1 PADI2 GALT STYXL1 OR5T1 SYN3 BCAS1 MIXL1 RFX6 EMX2 ZNF432 DZANK1 TRPV4 TYW2 PNLIPRP1 DALRD3 MRPL46 IDO1 TMC3 DPF1 MLF1 HECW1 EXOC3L4 ZNF611 RPS6KA5 DRC7 GIMAP6 MYO16 RERGL SPMIP3 RASGEF1A GPR55 SYT14 TMEM270 ERFE TAFA3 SLC25A25 AGAP2 GABRA3 ZNF585A NIM1K RPP30 CDC25B COL4A6 C18orf32 VIT KRT12 MYL3 SH3GLB2 PITPNM1 PEAR1 PARP15 CLEC1B CRP REDIC1 OPN3 PLK4 KRT20 POTEE ACOT12 SLC9D1 G6PC1 NPIPA1 REC8 OPRK1 HBG1 OR51G2 CCDC171 ACAP1 GEMIN8 FXYD2 ZNF417 CHRNA4 SNX21 AGMO PROM1 SERPINA11 APOBR SIGIRR TSKS LRRC14 LIPT2 RHOXF2 PCDH15 HTD2 CAVIN4 SENP5 GDPD5 GAS2L2 OVOL1 NPC1L1 KLRG2 ELAVL2 BEST2 FBLL1 SEC14L5 C17orf78 NUMA1 CDH9 CA8 NEFL GZMM PCDHGA7 RMND1 PLEKHF2 ZRSR2 TTC21B CLEC4D TNFRSF17 OR7G1 SH2D4B C16orf54 ADIG CRISP1 ASXL2 CARF METTL18 CC2D1A KIZ RWDD2B C12orf42 TRPM3 CFAP107 ANKRD49 GNG4 NOXRED1 KRTAP5-10 ASB14 NECAB1 KBTBD4 SATL1 TTI2 E2F7 DNAJB7 CD40 MTTP ZNF724 PCDHAC1 IDS ZNF329 INA FRRS1L AQP9 GLIPR1 KLHL20 CXCL10 CPO FLT1 SLC25A14 RASA4 KCNJ3 SLC22A10 RAB23 EHMT2 CHADL SCAND3 S100Z GRIK4 KCND2 PNMA8C AURKC FOXN2 CIART AICDA SCGB1A1 TCF7 ANKRD7 GOLGA1 ENO4 OR8K3 BBS1 SPDYE16 EPHX3 CHRNB4 SENP2 CAMK2A HSFX3 TTC21A INSL4 AKTIP CLEC4F AQP2 NEIL3 PLEKHG7 AGBL3 ZNF841 GOLGA6L6 MYBL1 SPINK5 MBOAT1 AKAP4 TECRL ODF4 MGARP SLC25A22 SYNPO2L SERPINA10 DLST POLE PPFIA2 OR6C75 TAP2 IFITM10 CD3G HENMT1 TBC1D25 OR2T4 DAW1 GPATCH1 EPM2A PLAC1 ZNF510 CHP2 SLC36A2 CFAP97D1 MFNG FLVCR2 AGK CPTP MYH6 COL9A2 GPATCH11 MYBL2 LRTOMT THG1L ZNF596 NACC2 TBPL2 MSL3 TEAD4 FAM217B GOLGA6B CPLX4 PXK ZNF607 DAPK2 FAM237B FBXO6 ERICH3 ZBTB8B HLA-DOB OR6C6 SOX14 MASTL ENKUR C12orf60 S100A3 LRRTM3 OAS1 GABRB3 RNF207 ATAD2B CFAP53 ATXN7 SPRR5 ATG14 MATR3 IKZF3 GBP4 CARD9 ACTA1 MUC2 MAS1 C11orf21
